Paper: PMC9678872
Gene lists read by software from the paper's tables and supplementary files (Rummagene). Names were converted to human gene symbols, whatever the organism studied; row order is not kept.

Column: 41398_2022_Article_2215.nxml--Nearby_genes_transcripts
Caption: of primarily European ancestry. Their set-based analysis yielded two significant regions: a protein-coding region, C**1**  Functional annotation of genetic findings provides insight into the molecular mechanisms underlying statistical associationsCADM2SDK1ZNF704NCAM1RABEP2; ATP2A1SMG6ATP2C212 genes within regulatory domainRP11-206M11.7FOXP2CHRNA2; EPHX2
Genes (7): ATP2C2, CADM2, FOXP2, SDK1, ZNF704, NCAM1, SMG6
